Paper: PMC12513996
Source: Rummagene, which extracts columns of genes from supplementary tables. Genes are given as human symbols even where the study used another organism, and not in the table's order.

Column: 41467_2025_Article_64097.nxml-Table_2-ATG8_protein
Genes (6): GABARAP, GABARAPL1, GABARAPL2, MAP1LC3A, MAP1LC3B, MAP1LC3C
